Paper: PMC11855749
Gene lists read by software from the paper's tables and supplementary files (Rummagene). Names were converted to human gene symbols, whatever the organism studied; row order is not kept.

Column: genes-16-00169.nxml-Table_1-Gene
Genes (23): AR ATN1 ATXN1 ATXN10 ATXN2 ATXN3 ATXN7 C9orf72 CACNA1A CNBP CSTB DMPK FMR1 FXN GLS HTT JPH3 NIPA1 NOP56 PHOX2B PPP2R2B RFC1 TBP

Column: genes-16-00169.nxml-Table_2-Gene
Genes (6): ATN1 ATXN2 ATXN3 DMPK HTT TBP
